Paper: PMC8766911
Source: Rummagene, which extracts columns of genes from supplementary tables. Genes are given as human symbols even where the study used another organism, and not in the table's order.

Column: v1.xml-Table_1-Name
Genes (5): S1PR1, S1PR2, S1PR3, S1PR4, S1PR5
